Paper: PMC12819314
Gene lists read by software from the paper's tables and supplementary files (Rummagene). Names were converted to human gene symbols, whatever the organism studied; row order is not kept.

Column: fimmu-16-1716950.nxml-Table_1-Gene_ID
Genes (11): AIRE CTLA4 FLT3LG HLA-E HLA-F HLA-G HMOX1 IDO1 IL10 IL27 PDCD1

Column: DataSheet2.pdf-0-Gene_Identifier
Genes (42): ACTN1 ADORA2A AFDN AHR ATG7 B2M BATF BATF3 BCL6 BLK BTBD6 BTLA CCR7 CD163 CD163L1 CD19 CD244 CD27 CD274 CD276 CD28 CD38 CD3D CD3E CD3G CD4 CD40 CD40LG CD44 CD6 CD68 CD69 CD80 CD84 CD86 CD8A CD8B CD9 CD99 CDC26 CIITA CLDN1

Column: DataSheet2.pdf-1-CLDN3
Genes (29): CLDN4 CLDN7 CPA3 CSF3R CTLA4 CTNNA1 CTNND1 CTSD CTSW CXCL12 CXCR4 CYBB DLL1 EOMES ERAP2 FOXP3 GATA3 GNLY GZMA HAVCR2 HDC HIF1A HMBS HPRT1 HSD11B1 ICAM1 ICOS IKZF2 IKZF4

Column: DataSheet2.pdf-2-IL10
Genes (30): FCAR IL10RA IL12A IL12B IL13 IL17A IL17F IL1B IL1R1 IL2 IL21 IL21R IL22 IL23A IL23R IL2RA IL4 IL4R IL5 IL6 IRF4 IRF7 ITGAM JAG1 JAK1 JAK2 KLRB1 LAG3 LNX1 S100A12

Column: DataSheet2.pdf-3-MAF
Genes (32): MAML2 MAML3 MAP2K2 MAP2K7 MAP3K7 MAPK12 MMP9 MS4A1 MS4A2 MTOR NCR1 NFATC1 NKG7 NOTCH1 NOTCH2 PDCD1 PDCD1LG2 PECAM1 PLCG1 PNOC PRF1 PSMA2 PSMA3 PSMA6 PTGDR2 PTGER4 PTPRC RELA RUNX3 SEC22B SH2D1A SMAD2

Column: DataSheet2.pdf-4-SMAD3
Genes (25): SMURF1 SPIB STAT1 STAT3 STAT4 STAT5A STAT5B STAT6 TBX21 TCL1A TGFB1 TIGIT TLR2 TLR3 TLR4 TLR7 TLR8 TLR9 TNF TNFRSF17 TYK2 UBA5 VSIR ZAP70 ZBTB16

Column: DataSheet2.pdf-5-Name; DataSheet2.pdf-5-Ensembl_ID
Genes (53): AFP ALB APOA1 APOA2 APOB APOH APOM AQP9 ASGR1 CD36 CEBPA CP CRP CYP1A1 CYP1A2 CYP2A6 CYP2A7 CYP2B6 CYP2C8 CYP2C9 CYP2D6 CYP2E1 CYP3A4 CYP3A7 CYP7A1 F5 F8 F9 FGA FGB FGG FGL1 GSTA2 HHEX HNF4A ICAM1 LEPR LRP5 LYVE1 MASP2 MRC1 MRC2 OTC PCK1 PECAM1 PROX1 SERPINA10 SERPINA6 SERPINH1 TAT TFR2 TTR VWF

Column: DataSheet2.pdf-6-AQP1
Genes (17): ABCA3 AGER AQP3 AQP4 AQP5 ATP1A1 CAV1 CDH1 CDH2 CFTR CLDN1 CLDN18 CLDN3 CLDN4 CLDN7 SCNN1B SFTPC

Column: DataSheet2.pdf-6-ENSG00000240583
Genes (18): ABCA3 AGER AQP3 AQP4 AQP5 ATP1A1 CAV1 CDH1 CDH2 CFTR CLDN1 CLDN18 CLDN3 CLDN4 CLDN7 LMAN2 SCNN1B SFTPC

Column: DataSheet2.pdf-7-KRT5
Genes (14): AIRE ASCL1 CLDN3 CLDN4 COL4A3 EHF F8 FOXN1 INSM1 KRT13 KRT8 PDPN POU2F3 SPIB

Column: DataSheet2.pdf-7-ENSG00000186081
Genes (16): AIRE ASCL1 CD200 CLDN3 CLDN4 COL4A3 EHF EPCAM F8 FOXN1 INSM1 KRT13 KRT8 PDPN POU2F3 SPIB
